Source: Rummagene, which extracts columns of genes from supplementary tables. Genes are given as human symbols even where the study used another organism, and not in the table's order.

Genes (6): CLIC1, BAG6, PRB3, MSH5, GPANK1, C6orf47
Column: ijerph-17-00773.nxml--Points
Caption: area. Seven representative groundwater samples were taken from the villages around the tailings ponds (**Table 2**)  Concentrations of U in groundwater samples (n = 7)G1G2G3G4G5G6G7Threshold for tailings and inactive sites of USEPAThreshold of radiation and environmental protection in U mining of china

Paper: PMC7037307
